Source: Rummagene, which extracts columns of genes from supplementary tables. Genes are given as human symbols even where the study used another organism, and not in the table's order.

Genes (40): CHMP5 TRIM5 CD40 LAG3 LTA TRAFD1 PSMB8 NCOA7 LFNG APOL3 PSMB9 RGCC IFITM2 IRF1 TMEM126B PRF1 RNF213 HAPLN3 RBCK1 CXCL9 IFI27 FAS IRF8 GZMB PARP10 SOCS1 TENT5A LAMP3 STOM XRN1 TNFSF13B LGALS9 ZBP1 IFNG DYNLT1 IFITM3 CD38 TRANK1 WARS1 NEURL3
Column: NIHMS425675-supplement-1.pdf-0-Symbol
Caption: common inflammatory genes induced by all stimulations (clusters 9, 21, 25) (Fig. 1a and **Supplementary Fig. S1**)

Genes (41): IFI35 GBP1 PARP14 RTP4 ADAR STAT1 RIGI CMTR1 TAP1 PHF11 UBE2L6 IFI44L PARP12 IRF7 GBP2 OAS3 HERC6 IFI44 TRIM22 EPSTI1 TNFSF10 SP110 IFIT5 IFITM1 CXCL10 CCL8 IFI6 SAMD9L XAF1 FBXO6 LAP3 LY6E ISG20 GBP5 SPATS2L DHX58 STAT2 GBP4 EIF2AK2 IFIT3 PARP9
Column: NIHMS425675-supplement-1.pdf-1-TRIM21
Caption: common inflammatory genes induced by all stimulations (clusters 9, 21, 25) (Fig. 1a and **Supplementary Fig. S1**)

Genes (10): OAS2 IRF7 MX1 IFIT3 OAS1 ISG15 IFIT2 RSAD2 HELZ2 HERC5
Column: NIHMS425675-supplement-1.pdf-2-IFIH1
Caption: common inflammatory genes induced by all stimulations (clusters 9, 21, 25) (Fig. 1a and **Supplementary Fig. S1**)

Paper: PMC3625375
